Paper: PMC11087116
Source: Rummagene, which extracts columns of genes from supplementary tables. Genes are given as human symbols even where the study used another organism, and not in the table's order.

Column: aging-16-205727-s003.xlsx-Supplementary_Table_2-Unnamed_6
Genes (1510): A2M AAK1 ABCC4 ABCG2 ABHD2 ABL2 ACAD8 ACAN ACAP1 ACKR1 ACLY ACP3 ACP5 ACSL1 ACSL3 ACSL4 ACTA2 ACTB ACTG1 ACTN1 ACTN4 ACVRL1 ADA2 ADAM28 ADAM9 ADAMTS1 ADAMTS4 ADAP2 ADCY3 ADCY4 ADGRA2 ADGRE5 ADGRF5 ADGRL4 ADH5 ADI1 ADIRF AEBP1 AFF3 AGR2 AHSA1 AIF1 AKAP12 AKAP13 AKNA AKR1B1 ALCAM ALDH1A3 ALDH3B2 ALKBH5 ALOX15B ALOX5AP AMACR AMD1 ANAPC11 ANGPT2 ANKH ANKRD11 ANKRD28 ANKRD30A ANKRD37 ANKRD44 ANXA1 ANXA2 ANXA5 AP1S2 APCDD1 APLP2 APOC1 APOD APOE APOLD1 APP AQP1 AQP3 AR AREG ARGLU1 ARHGAP10 ARHGAP18 ARHGAP24 ARHGAP29 ARHGDIB ARHGEF17 ARHGEF26 ARHGEF6 ARID5B ARL15 ARL4A ARL4C ARL6IP1 ARPC1B ARPC2 ASAH1 ASAP1 ATF3 ATF7IP ATM ATP1B1 ATP1B3 ATP5MC2 ATP5ME ATP5MF ATP5MG ATP5PF ATP6V0E2 ATP6V1G1 AXL AZGP1 B2M BAG3 BANK1 BASP1 BCAM BCAS2 BCL11A BCL11B BCL2 BCL2A1 BEX3 BGN BHLHE40 BIRC3 BIRC5 BMPR1B BMPR2 BNIP3 BRD2 BRI3 BST2 BTF3 BTG1 BTG2 BTNL9 C11orf96 C12orf57 C1QA C1QB C1QC C1QTNF1 C1R C1S C1orf162 C3 C3AR1 C5AR1 CA2 CACNA1D CACYBP CALCRL CALD1 CALHM6 CALM1 CALM3 CALR CAMK2N1 CANX CAPG CARD16 CAV1 CAV2 CAVIN1 CAVIN2 CAVIN3 CCDC102B CCDC169 CCDC170 CCDC186 CCDC34 CCDC80 CCDC85B CCL14 CCL2 CCL20 CCL3 CCL3L1 CCL4 CCL4L2 CCL5 CCN1 CCN2 CCNB1 CCNB2 CCND1 CCND3 CCNG2 CCNH CCR7 CCRL2 CD14 CD151 CD163 CD2 CD24 CD247 CD276 CD34 CD37 CD3D CD3E CD3G CD4 CD44 CD46 CD48 CD52 CD53 CD55 CD59 CD63 CD68 CD69 CD7 CD74 CD79A CD79B CD81 CD82 CD83 CD84 CD86 CD9 CD93 CD96 CD99 CDC20 CDC37 CDC42SE2 CDCA3 CDH13 CDH5 CDH6 CDK1 CDK19 CDKN1A CDKN1C CDKN3 CEBPB CEBPD CELF2 CEMIP2 CENPA CENPF CENPM CENPU CENPW CENPX CFD CFLAR CHAD CHCHD2 CHI3L1 CHKA CHMP1B CHORDC1 CKB CKLF CKS1B CKS2 CLCN3 CLDN1 CLDN3 CLDN4 CLDN5 CLDN8 CLEC11A CLEC14A CLEC2B CLEC2D CLEC3A CLEC7A CLGN CLIC4 CLMN CLU CNMD CNN1 CNN3 CNOT6L COL12A1 COL14A1 COL15A1 COL18A1 COL1A1 COL1A2 COL2A1 COL3A1 COL4A1 COL4A2 COL5A2 COL6A1 COL6A2 COL6A3 COL9A2 COL9A3 COMP CORO1A COTL1 COX17 COX4I2 COX6A1 COX7A1 COX7A2 COX8A COXFA4L2 COXFA4L3 CPA3 CPE CPM CPVL CRABP2 CREB3L1 CREBRF CREG1 CREM CRIM1 CRIP1 CRIP2 CRISPLD2 CRLS1 CRYAB CSF1R CSF2RA CSRP1 CSRP2 CST1 CST3 CST7 CSTB CTNNB1 CTSB CTSC CTSD CTSH CTSK CTSL CTSS CTSW CTSZ CX3CL1 CXCL1 CXCL12 CXCL14 CXCL16 CXCL2 CXCL3 CXCL8 CXCR4 CYB5A CYBA CYBB CYBRD1 CYP2U1 CYP4F2 CYRIB CYTIP CYTL1 CYYR1 DAB2 DARS1 DBI DBNDD2 DCN DCXR DDIT4 DDT DDX24 DEDD2 DEFB1 DEK DEPP1 DHCR24 DHRS3 DHRS7 DIPK2B DKK3 DLC1 DLL4 DNAJA1 DNAJB1 DNAJB6 DOCK9 DOK2 DPYSL2 DRAM2 DST DSTN DTYMK DUS1L DUSP1 DUSP2 DUSP23 DUSP4 DUSP6 DUT DYNLL1 DYNLT1 DYSF EBF1 ECHS1 ECRG4 ECSCR EDEM3 EDN1 EDNRB EEF1B2 EFHD1 EFNB2 EGFL7 EGR1 EHD2 EHD4 EID1 EIF1 EIF1AY EIF4A1 EIF5 ELF1 ELF3 ELK3 ELK4 ELOB ELOVL5 EMB EMCN EML4 EMP1 EMP2 EMP3 ENG ENO1 ENPP2 ENTPD1 ENTPD5 EPAS1 EPCAM EPHA2 EPHA4 EPS8 EPSTI1 ERG ERGIC3 ERRFI1 ESAM ESM1 ETS1 ETS2 EVA1B EVI2A EVI2B EVL EZR F2R F3 FABP5 FADS2 FAM107A FAM110D FAM13C FAM162A FAM162B FAM167B FAM177A1 FAM3B FASN FBLN1 FBXO2 FCER1G FCGR2A FCGR2B FCGR3A FCGRT FCMR FCN3 FCRLA FERMT2 FEZ2 FGF12 FGFBP2 FGL2 FHL1 FHL2 FILIP1 FILIP1L FKBP1A FKBP5 FLNA FLT1 FN1 FNBP1 FOLH1 FOS FOSB FOXA1 FOXO3 FOXP1 FRMD3 FRZB FSTL1 FTH1 FTL FXYD1 FXYD3 FXYD5 FXYD6 FYB1 FYN FYRD1 FZD4 G0S2 GADD45A GADD45B GAPDH GARRE1 GAS6 GASK1B GATA2 GBP4 GCSAML GDF15 GEM GGCT GIMAP1 GIMAP4 GIMAP5 GIMAP7 GJA1 GJA4 GJC1 GLIPR1 GLMP GLO1 GLRX GLRX2 GLUL GM2A GMDS GMFG GMNN GNAI2 GNAS GNG10 GNG11 GNG2 GNG5 GNPTAB GOLM1 GPBP1 GPNMB GPR160 GPR171 GPR183 GPR34 GPR65 GPRC5A GPSM3 GPX3 GRB10 GRINA GRN GSN GSTO1 GSTP1 GTSE1 GUCY1A1 GUCY1A2 GUCY1B1 GZMA GZMH GZMM H1-0 H1-2 H2AC25 H2AJ H2AZ1 H2AZ2 H3-3B H4C3 HAPLN1 HBEGF HCLS1 HCST HDLBP HEBP2 HECW2 HEG1 HERPUD1 HES1 HES4 HEXIM1 HEY1 HIGD1B HINT1 HLA-A HLA-B HLA-C HLA-DMA HLA-DMB HLA-DPA1 HLA-DPB1 HLA-DQA1 HLA-DQA2 HLA-DQB1 HLA-DRA HLA-DRB1 HLA-DRB5 HLA-E HLA-F HMG20B HMGA1 HMGB1 HMGB2 HMGN2 HMMR HNRNPA1 HOPX HOXB13 HPGD HPGDS HPSE2 HSBP1 HSD17B4 HSD17B6 HSP90AA1 HSP90AB1 HSP90B1 HSPA1A HSPA1B HSPA4 HSPA6 HSPA8 HSPB1 HSPD1 HSPE1 HSPG2 HSPH1 HTRA1 HYAL2 ICAM1 ICAM2 ID1 ID2 ID3 ID4 IDH1 IDS IER2 IER3 IER5 IFI16 IFI27 IFI30 IFI6 IFITM1 IFITM2 IFITM3 IFNGR1 IGF1 IGFBP2 IGFBP3 IGFBP4 IGFBP5 IGFBP6 IGFBP7 IGSF6 IKZF1 IKZF3 IL18 IL1B IL2RG IL32 IL33R IL3RA IL6ST IL7R INPP5D INSIG1 INSR IRAG1 IRF1 IRF8 IRS2 ISG15 ISG20 ISLR ISYNA1 ITGA1 ITGA2 ITGA5 ITGA6 ITGA7 ITGAX ITGB1 ITGB2 ITGB6 ITK ITM2A ITM2B ITPR2 IVNS1ABP JADE1 JAG1 JAG2 JAK1 JAM2 JCHAIN JPT1 JUN JUNB JUND KANK2 KCNMA1 KCNN2 KCNN3 KCTD12 KDELR2 KDM6B KDR KIAA0040 KIF22 KIT KLF2 KLF4 KLF5 KLF6 KLF9 KLHL23 KLK11 KLK12 KLK2 KLK3 KLK4 KLRB1 KPNA2 KRT15 KRT17 KRT18 KRT19 KRT23 KRT5 KRT7 KRT8 KTN1 LAIR1 LAMB3 LAMC1 LAMC2 LAPTM4A LAPTM5 LAT LAT2 LBH LCK LCP1 LCP2 LDB2 LDHA LDHB LEPROT LEPROTL1 LGALS1 LGALS3 LGALS3BP LGALS9 LGI4 LGMN LHFPL6 LIFR LILRB4 LIMA1 LIMCH1 LIMD2 LIME1 LIMS1 LIMS2 LIPA LITAF LMCD1 LMNA LMO2 LMO4 LMO7 LMOD1 LMTK1 LRATD1 LRP1 LRRC26 LRRC32 LSM4 LSP1 LST1 LTB LTBP1 LTBP4 LTC4S LUM LUZP1 LY86 LY9 LY96 LYPLA1 LYZ MAD2L1 MAF MAFB MAFF MAGED2 MAGI1 MAOA MAOB MAP1B MAP1LC3B MAP2K3 MAP3K20 MAP3K8 MARCKS MARCKSL1 MAST4 MAT2A MATN1 MAZ MCAM MCCC2 MDK MEAF6 MECOM MEF2C MEIS2 MESP1 MFGE8 MFSD1 MGAT1 MGLL MGP MGST1 MGST2 MIA MIA3 MIDN MIF MIPEP MKI67 MLPH MMP2 MMP3 MMP7 MMRN2 MNDA MON1B MPC2 MPEG1 MPZL2 MRPL18 MRPS6 MS4A1 MS4A2 MS4A4A MS4A6A MS4A7 MS4A8 MSMB MSMP MSN MSR1 MSRB3 MT-ATP6 MT-CO1 MT-CO2 MT-ND1 MT-ND3 MT1A MT1E MT1F MT1G MT1H MT1M MT1X MT2A MTHFD2 MTUS1 MUSTN1 MXRA8 MYADM MYBPC1 MYC MYCBP2 MYCT1 MYH11 MYH9 MYL12A MYL12B MYL6 MYL9 MYLIP MYLK MYO6 MZT2A MZT2B NAAA NANS NBL1 NCAPD3 NCF1 NCOA7 NCOR2 NDRG1 NDRG2 NDUFA3 NDUFB1 NDUFB4 NDUFC1 NEDD4L NEDD9 NENF NES NEXN NFASC NFIA NFIB NFIC NFKB1 NFKBIA NFKBID NFKBIZ NHERF2 NIBAN1 NICOL1 NID1 NINJ1 NKG7 NKX3-1 NME2 NME4 NNMT NOSTRIN NOTCH3 NOTCH4 NPC2 NPDC1 NPY NR2F1 NR2F2 NR3C1 NR4A1 NR4A2 NRP1 NRP2 NSMCE1 NTN4 NTRK2 NUAK1 NUCB2 NUCKS1 NUDT4 NUDT8 NUF2 NUPR1 NUSAP1 OAZ2 OGFRL1 OGN OLR1 OR51E2 OSBPL1A OTOA P4HB PAK1IP1 PALLD PALM2AKAP2 PALMD PARP14 PAX5 PCDH17 PCLAF PCNA PCOLCE PCOLCE2 PDE11A PDGFB PDGFD PDGFRB PDK4 PDLIM1 PDLIM3 PDLIM5 PDPN PEBP1 PECAM1 PERP PET100 PGC PGF PHACTR1 PHGR1 PHLDA1 PHLDA2 PHPT1 PIK3C2A PIK3IP1 PIK3R1 PIK3R3 PILRA PINK1 PKIG PKM PLA2G12A PLA2G2A PLA2G7 PLAAT4 PLAC9 PLAT PLAU PLAUR PLD3 PLEK PLIN2 PLK2 PLN PLPP1 PLPP3 PLPP5 PLS3 PLTP PLVAP PLXDC1 PLXDC2 PLXNA2 PLXND1 PMAIP1 PMEPA1 PMP22 PNRC1 PODXL POLD4 POLR1D POLR2L POMP POU2AF1 POU2F2 PPDPF PPFIBP1 PPIA PPIB PPM1A PPP1CB PPP1R12A PPP1R12B PPP1R14A PPP1R15A PPP1R1B PPP1R2 PPP2R5C PPP3CA PRAC1 PRC1 PRCP PRDM1 PRDM2 PRDX1 PRDX2 PRDX6 PRELP PREX1 PRKAA2 PRKCB PRKG1 PRRX1 PRSS22 PRSS23 PSAP PSMB5 PSMB9 PTEN PTGDS PTGS2 PTMA PTMS PTN PTP4A3 PTPN1 PTPN12 PTPN14 PTPN7 PTPRB PTPRC PTPRE PTPRG PTPRM PTTG1 PTTG1IP PYCARD RAB11FIP1 RAB13 RAB27B RAB31 RAB3B RAB4A RAC1 RAC2 RAD21 RALGAPB RALGPS2 RAMP1 RAMP2 RAMP3 RAN RAP2B RAPGEF4 RARRES1 RARRES2 RASAL2 RASGEF1B RASSF4 RBM8A RBMS1 RBMS3 RBP1 RBP4 RBP5 RBP7 RBPMS RCAN2 RCAN3 RCSD1 RDH10 RDH11 RDX REL REPS2 RERG RERGL RESF1 REXO2 RFLNB RGCC RGS1 RGS10 RGS12 RGS13 RGS16 RGS2 RGS5 RHEX RHOB RHOC RHOH RHOU RLN1 RNASE1 RNASE4 RNASE6 RNASET2 RND3 RNF130 RNF145 RNF152 RNF157 RNF19A RNF213 RNF43 ROBO4 RORA RPA3 RPL10A RPL12 RPL13 RPL13A RPL14 RPL21 RPL26 RPL31 RPL36 RPL37 RPL37A RPL38 RPL39 RPL41 RPL7 RPL7A RPL8 RPLP0 RPLP2 RPS10 RPS2 RPS24 RPS26 RPS27 RPS27L RPS28 RPS29 RPS3A RPS4X RPS4Y1 RPS5 RRBP1 RRM2 RUNX3 S100A1 S100A10 S100A11 S100A13 S100A14 S100A16 S100A2 S100A4 S100A6 S100A9 S100B S1PR1 SAMHD1 SAMSN1 SARAF SASH1 SAT1 SBDS SCARB2 SCD SCGB1D2 SCRG1 SCUBE2 SDC2 SDC4 SDCBP SDF4 SDS SEC11C SEC14L1 SEC61G SELENOM SELENOP SELENOW SELP SEMA3C SEMA3G SEMA4A SEPTIN11 SEPTIN4 SEPTIN6 SEPTIN7 SERF2 SERP1 SERPINA1 SERPINA3 SERPINB11 SERPINB9 SERPINE2 SERPINF1 SERPING1 SERPINH1 SERTAD1 SFN SFRP2 SFRP4 SFTPA2 SGK1 SH3BGRL SH3BGRL3 SH3BP5 SIGLEC6 SKIL SLA SLC14A1 SLC18A2 SLC2A3 SLC30A1 SLC30A4 SLC38A1 SLC39A6 SLC39A8 SLC40A1 SLC45A3 SLC4A4 SLCO2A1 SLCO2B1 SLIRP SLIT3 SLPI SMAP2 SMC4 SMCHD1 SMIM14 SMIM22 SMPDL3A SMS SMTN SNCG SNORC SNRPN SNX10 SOCS2 SOCS3 SOD2 SOD3 SON SORBS2 SORD SOX17 SOX18 SOX4 SOX9 SP100 SP110 SP140 SPARC SPARCL1 SPATC1L SPDEF SPI1 SPINK8 SPINT2 SPOCK1 SPOCK2 SPON2 SPP1 SPRY1 SPRY4 SPTBN1 SQSTM1 SRARP SRGN SRP14 SRSF7 SSBP1 SSPN ST6GAL1 STAT3 STAT4 STC1 STEAP1 STEAP2 STK17A STK17B STK4 STMN1 STOM STX11 STXBP6 SWAP70 SYCE1L SYNE2 SYNGR2 SYNPO2 SYT1 SYTL3 TACC1 TACSTD2 TAGAP TAGLN TAGLN2 TAX1BP3 TBPL1 TBX2 TBX3 TCEAL9 TCF4 TCIM TCOF1 TENT5A TESC TFF3 TFPI TGFB1I1 TGFBI TGFBR2 TGFBR3 TGM2 THBD THSD4 THSD7A THY1 THYN1 TIE1 TIMP1 TIMP2 TIMP3 TINAGL1 TK1 TLN1 TM4SF1 TM4SF18 TM9SF3 TMC5 TMED10 TMED2 TMED9 TMEFF2 TMEM141 TMEM176A TMEM176B TMEM204 TMEM233 TMEM243 TMEM255B TMEM45B TMEM47 TMEM59 TMEM88 TMPO TMPRSS2 TMSB10 TMSB15A TMSB4X TNF TNFAIP2 TNFAIP3 TNFRSF11B TNFRSF12A TNFRSF13C TNFRSF19 TNFRSF1B TNFSF10 TNFSF13 TNFSF13B TNS1 TNS2 TOP2A TPD52 TPI1 TPM1 TPM2 TPM4 TPP1 TPPP3 TPSAB1 TPSB2 TPX2 TRAF5 TREM2 TRIB1 TRIM22 TRPM4 TRPM8 TSC22D1 TSC22D3 TSHZ2 TSPAN1 TSPAN13 TSPAN14 TSPAN7 TSPAN8 TSPYL2 TSTD1 TTLL7 TUBA1A TUBA1B TUBA4A TUBB TUBB4B TUT4 TXN TXNIP TYMP TYMS TYROBP UACA UAP1 UBE2C UBE2S UBE2T UBE3A UCP2 UGDH UQCR10 UQCR11 UQCRQ USP22 USP9Y UTRN VAMP5 VAMP8 VCL VGLL3 VIM VMP1 VPREB3 VPS37B VSIG4 VWA1 VWA5A VWF WASF2 WEE1 WFDC1 WFDC2 WIPF1 WWTR1 XAB2 XAF1 XBP1 YBX1 YBX3 YPEL5 YWHAB YWHAE YWHAH YWHAZ ZBTB16 ZBTB20 ZC3HAV1 ZEB1 ZEB2 ZFAND2A ZFAND5 ZFHX3 ZFP36 ZFP36L1 ZFP36L2 ZG16B ZNF331 ZWINT

Column: aging-16-205727-s004.xlsx-Supplementary_Table_3-Unnamed_6
Genes (307): ABCC4 ACP3 ACP5 ACTB ADA2 ADAP2 AGR2 AIF1 AKR1B1 ALDH1A3 ALOX5AP AMACR AP1S2 APOC1 APOE APP AREG ARHGDIB ARL4C ARPC1B ASAH1 AZGP1 B2M BAG3 BCAM BCL2A1 BEX3 BNIP3 BRI3 C12orf57 C1QA C1QB C1QC C1orf162 C3 C3AR1 C5AR1 CALD1 CALHM6 CAPG CCL20 CCL3 CCL3L1 CCL4 CCL4L2 CCN1 CCNG2 CCRL2 CD14 CD163 CD37 CD4 CD48 CD53 CD68 CD74 CD83 CD84 CD86 CEBPB CFD CFLAR CKLF CLDN3 CLDN4 CLEC7A CLU COTL1 COXFA4L3 CPE CPM CPVL CREG1 CSF1R CSF2RA CSTB CTSB CTSC CTSD CTSH CTSL CTSS CTSZ CXCL16 CXCL2 CXCL3 CXCL8 CYB5A CYBA CYBB CYRIB DAB2 DCXR DHRS7 DSTN DUSP2 EVI2B FCER1G FCGR2A FCGR2B FCGR3A FCGRT FGL2 FOLH1 FOXA1 FTH1 FTL FXYD3 FXYD5 FYB1 G0S2 GDF15 GLIPR1 GLO1 GLRX GLUL GM2A GMFG GOLM1 GPNMB GPR183 GPR34 GRN H2AJ HCLS1 HCST HEBP2 HLA-B HLA-DMA HLA-DMB HLA-DPA1 HLA-DPB1 HLA-DQA1 HLA-DQA2 HLA-DQB1 HLA-DRA HLA-DRB1 HLA-DRB5 HMGA1 HSP90AA1 HSPA1B HSPA6 ID2 IER3 IER5 IFI30 IGFBP2 IGSF6 IL18 IL1B ITGAX ITGB2 ITM2B KCTD12 KLK2 KLK3 KLK4 KRT18 KRT8 LAIR1 LAPTM5 LCP2 LGALS1 LGALS3 LGALS9 LGMN LILRB4 LIMS1 LIPA LITAF LRRC26 LSP1 LST1 LY86 LY96 LYZ MAFB MAP3K8 MARCKS MARCKSL1 MCCC2 MEAF6 MESP1 MFSD1 MGAT1 MGP MGST1 MIF MIPEP MLPH MNDA MPC2 MPEG1 MS4A4A MS4A6A MS4A7 MSMB MSR1 MT1G NEDD4L NFIB NFKB1 NFKBIA NHERF2 NINJ1 NKX3-1 NPC2 NPDC1 NUDT4 NUDT8 OGFRL1 OLR1 OR51E2 OTOA PDLIM5 PHACTR1 PILRA PLA2G2A PLA2G7 PLAU PLAUR PLD3 PLEK PLIN2 PLPP1 PLTP PLXDC2 PMEPA1 PPDPF PPP3CA PRDX2 PSAP PTPRE PYCARD RAB31 RAMP1 RASSF4 RDH11 REL RGS1 RGS10 RGS2 RNASE6 RNASET2 RNF130 S100A11 S100A4 S100A9 SAMHD1 SDCBP SDS SELENOM SELENOP SERPINB9 SGK1 SLC39A6 SLC40A1 SLC45A3 SLC4A4 SLCO2B1 SMS SNRPN SNX10 SOD2 SORD SPDEF SPI1 SPOCK1 SPON2 SPP1 SRGN STEAP2 STX11 SYCE1L TACSTD2 TFF3 TGFBI TM4SF1 TMEM176A TMEM176B TMPRSS2 TMSB10 TMSB4X TNF TNFAIP2 TNFAIP3 TNFSF13 TNFSF13B TPD52 TPM1 TPP1 TREM2 TRPM4 TRPM8 TSC22D1 TSPAN1 TSPAN13 TSTD1 TYMP TYROBP UCP2 VAMP8 VIM VSIG4 XAB2 ZEB2 ZG16B

Column: aging-16-205727-s005.xlsx-Supplementary_Table_4-Supplementary_Table_4_Green_module_genes_of_WGCNA_in_TCGA
Genes (878): ABCB4 ABCD2 ABI3 ACAP1 ACSM5 ADA ADA2 ADAM12 ADAM28 ADAM8 ADAMDEC1 ADAMTS14 ADAMTS6 ADAP2 ADCY7 ADGRE1 ADGRE2 ADGRE3 ADGRE5 ADGRG5 ADORA3 AGAP2 AIF1 AIM2 AKNA ALDH3B1 ALOX5AP ANGPTL6 ANKRD44 AOAH APBB1IP APOBEC3A APOBEC3D APOBEC3G APOBEC3H APOBR APOC1 APOE APOL1 APOL3 APOL6 AQP9 ARHGAP15 ARHGAP25 ARHGAP30 ARHGAP4 ARHGAP45 ARHGAP9 ARHGDIB ARL11 ARL4C ARPC1B ARRB2 ARRDC5 ASGR2 ATP8B3 B2M B3GNT3 B3GNT7 BATF BATF2 BATF3 BCAT1 BCL11B BCL2A1 BHLHE22 BIN2 BIRC3 BIRC7 BLK BMAL2 BST2 BTK BTLA BTN2A2 BTN3A1 BTN3A2 BTN3A3 C11orf21 C16orf54 C19orf38 C1QA C1QB C1QC C1orf162 C3 C3AR1 C4B C5AR1 C5AR2 CACNA2D4 CADM3 CALHM6 CARD11 CARD9 CARMIL2 CASP1 CASP10 CASP4 CASS4 CATSPER1 CCDC88B CCL11 CCL13 CCL17 CCL18 CCL19 CCL20 CCL22 CCL24 CCL5 CCL7 CCR1 CCR2 CCR4 CCR5 CCR7 CCR8 CCRL2 CD101 CD14 CD163 CD180 CD19 CD1A CD1B CD1C CD1D CD1E CD2 CD200R1 CD209 CD22 CD226 CD244 CD247 CD27 CD274 CD28 CD300A CD300C CD300E CD300LB CD300LF CD33 CD37 CD3D CD3E CD3G CD4 CD40LG CD48 CD5 CD52 CD53 CD6 CD69 CD7 CD70 CD72 CD74 CD79A CD79B CD80 CD82 CD83 CD84 CD86 CD8A CD8B CD96 CDC25B CDK18 CDX1 CEACAM21 CEACAM4 CETP CFI CHI3L1 CHIT1 CHL1 CHST11 CHST13 CIITA CIMAP1B CLEC10A CLEC12A CLEC17A CLEC2B CLEC2D CLEC4E CLEC4F CLEC5A CLEC7A CLEC9A CLIC2 CMKLR1 CMPK2 CMTM7 CORO1A COTL1 CPNE5 CPVL CR1 CR2 CRIP1 CRTAM CSF1R CSF2RB CSF3R CST7 CTLA4 CTSC CTSE CTSS CTSW CTSZ CX3CR1 CXCL10 CXCL11 CXCL13 CXCL9 CXCR1 CXCR3 CXCR4 CXCR6 CYBA CYBB CYP21A2 CYSLTR1 CYSLTR2 CYTH4 CYTIP DAPP1 DCSTAMP DDX60 DDX60L DENND2D DERL3 DHRS9 DNAJC5B DNASE1L3 DOCK10 DOCK2 DOK1 DOK2 DOK3 DPEP2 DPEP3 DRAM1 DUSP18 EBI3 EGLN3 EHD1 EOMES EPSTI1 ERFL ESR2 ETV7 EVI2A EVI2B EXOC3L4 F13A1 FAM177B FAM20A FAM78A FASLG FCER1G FCER2 FCGR1A FCGR2A FCGR2B FCGR3A FCGR3B FCHO1 FCHSD1 FCMR FCN1 FCRL1 FCRL2 FCRL3 FCRL5 FCRL6 FCRLA FDCSP FERMT3 FGD2 FGD3 FGR FLI1 FLT3 FLVCR2 FMNL1 FMNL3 FOLR2 FOXP3 FPR1 FPR2 FPR3 FSD1 FUT7 FXYD5 FYB1 FYN GAB3 GAL3ST4 GALNT6 GAPT GBGT1 GBP1 GBP4 GBP5 GCSAM GFI1 GHRL GIMAP1 GIMAP2 GIMAP4 GIMAP7 GLIPR1 GLYATL2 GMFG GNB4 GNGT2 GNLY GP1BA GPNMB GPR132 GPR141 GPR15 GPR162 GPR171 GPR174 GPR18 GPR183 GPR25 GPR34 GPR55 GPR65 GPR68 GPR82 GPR84 GPRIN3 GPSM3 GRAP GRAP2 GSDMC GYPE GZMA GZMB GZMH GZMK GZMM HAMP HAPLN3 HAVCR2 HCK HCLS1 HCST HERC6 HHEX HK3 HLA-A HLA-B HLA-C HLA-DMA HLA-DOA HLA-DOB HLA-DPA1 HLA-DPB1 HLA-DQA1 HLA-DQA2 HLA-DQB1 HLA-DQB2 HLA-DRA HLA-DRB1 HLA-DRB5 HLA-E HLA-F HLA-G HMOX1 HOXB4 HPSE HTR7 HTRA4 HVCN1 ICAM3 ICAM5 ICOS IDO1 IER5 IER5L IFI16 IFI27 IFI30 IFI35 IFI44 IFI44L IFIT1 IFIT2 IFIT3 IFIT5 IFITM1 IFITM3 IFNAR2 IFNG IGF2BP2 IGLL5 IGSF6 IKBKE IKZF1 IKZF3 IL10 IL10RA IL12A IL12B IL12RB1 IL12RB2 IL15 IL15RA IL16 IL17REL IL18 IL18BP IL18R1 IL18RAP IL1B IL1R2 IL1RN IL21R IL23A IL24 IL27RA IL2RA IL2RB IL2RG IL32 IL4I1 IL7R INPP5D INSL3 IPCEF1 IRAG2 IRF4 IRF5 IRF8 ITGA4 ITGAD ITGAL ITGAM ITGAX ITGB2 ITGB7 ITK JAK3 JAML JCHAIN KBTBD8 KCNA3 KCNAB2 KCNJ10 KIF21B KLHDC7B KLHL6 KLRB1 KLRC1 KLRD1 KLRF1 KLRG1 KMO KYNU LAG3 LAIR1 LAIR2 LAMP3 LAPTM5 LAX1 LCK LCP2 LGALS2 LGALS3BP LGALS9 LILRA1 LILRA2 LILRA4 LILRA5 LILRA6 LILRB1 LILRB2 LILRB3 LILRB4 LILRB5 LIMD2 LPAR5 LRRC25 LRRC4C LRRC8C LSP1 LST1 LTA LTB LTK LY6E LY75 LY86 LY9 LY96 LYL1 LYZ M1AP MAP3K14 MAP3K8 MAP4K1 MARCHF1 MARCO MCUB MEFV MEI1 MFNG MGAT3 MICB MILR1 MIXL1 MLKL MMP12 MMP25 MMP9 MNDA MPEG1 MRC1 MREG MS4A1 MS4A14 MS4A4A MS4A4E MS4A6A MS4A7 MSC MSR1 MUC1 MX1 MX2 MYBL1 MYO1F N4BP2L1 NABP1 NCF1 NCF2 NCF4 NCKAP1L NCR3 NFAM1 NFATC2 NFE2 NFKB2 NFKBIA NFKBID NFKBIE NIBAN3 NKG7 NLRC3 NLRC4 NLRC5 NLRP1 NLRP3 NLRP6 NME8 NMI NNMT NOD2 NPL NR1H3 NRROS NUGGC OAS1 OASL OLR1 OPTN OR2I1 OR52N4 OSBPL3 OSCAR P2RY10 P2RY13 P2RY14 P2RY6 PADI2 PARP14 PARP15 PARP9 PARVG PATL2 PAX5 PBX4 PCED1B PDCD1 PDCD1LG2 PDE6G PEAK3 PHACTR1 PHEX PHF11 PIK3CD PIK3CG PIK3IP1 PIK3R5 PIK3R6 PILRA PIM2 PIP4K2A PIWIL4 PKD2L1 PLA2G2D PLAAT4 PLAC8 PLAU PLBD1 PLCB2 PLCG2 PLCXD2 PLD4 PLEK PLSCR1 PLXNC1 PMAIP1 PNOC POU2AF1 POU2F2 PPP1R16B PPP1R18 PRAM1 PRDM1 PRF1 PRKCQ PRR33 PRR5L PSMB10 PSMB8 PSMB9 PSTPIP1 PTAFR PTGDR PTGES PTGIR PTPN22 PTPN6 PTPN7 PTPRC PTPRE PTPRO PYHIN1 RAB32 RAB33A RAB37 RAB42 RAC2 RASAL3 RASGEF1A RASGRP1 RASGRP3 RASGRP4 RASSF4 RASSF5 RBP5 RCSD1 REC8 RELB RELT RENBP RETN RGL4 RGS1 RGS13 RGS18 RGS19 RHBDF2 RHEBL1 RHOH RIPK3 RIPOR2 RNASE2 RNASE6 RNF166 RSAD2 RTP4 RUBCNL RUFY4 RUNX3 S100A12 S100A8 S100A9 S1PR4 SAMD3 SAMD9 SAMD9L SAMHD1 SAMSN1 SASH3 SCIMP SCML4 SDS SECTM1 SELL SELPLG SEMA7A SEPTIN1 SERPINA1 SERPINB9 SEZ6L SH2D1A SH2D2A SH3BP1 SH3KBP1 SHFL SHISAL2A SIGLEC1 SIGLEC10 SIGLEC12 SIGLEC14 SIGLEC7 SIGLEC8 SIGLEC9 SIRPA SIRPB1 SIRPB2 SIRPG SIT1 SKAP1 SLA SLA2 SLAMF1 SLAMF6 SLAMF7 SLAMF8 SLC14A2 SLC15A3 SLC16A3 SLC17A9 SLC1A3 SLC2A6 SLC37A2 SLC4A8 SLC7A5 SLC7A7 SLCO2B1 SLFN13 SNAI3 SNX20 SOWAHD SP100 SP140 SP140L SPI1 SPIB SPN SPNS3 SPOCD1 SPOCK2 SPP1 SRGN ST8SIA4 STAB1 STAT1 STAT4 STAT5A STK10 STK17A STX11 SUSD3 SYK SYNDIG1L TACR1 TAGAP TAGLN2 TAP1 TAP2 TAPBP TAS1R3 TBC1D10C TBX21 TCF7 TCL1A TESPA1 TFEC THEMIS THEMIS2 TIGIT TIPE1 TIPE2 TLR1 TLR10 TLR2 TLR6 TLR7 TLR8 TM6SF1 TMC8 TMEM150B TMEM154 TMEM156 TMEM163 TMEM176A TMEM176B TMEM255A TMEM273 TMEM45A TMEM52B TMEM71 TMIGD2 TMIGD3 TMPRSS3 TMSB4X TNF TNFAIP6 TNFRSF13B TNFRSF13C TNFRSF17 TNFRSF1B TNFRSF25 TNFRSF4 TNFRSF8 TNFRSF9 TNFSF13B TNFSF14 TNFSF18 TNFSF8 TNIP1 TOR4A TRABD2A TRAF1 TRAF3IP3 TRAF5 TRANK1 TRAT1 TREM1 TREM2 TREML1 TRIM21 TRIM22 TRIM69 TRPV2 TSPAN32 TXK TYMP TYROBP UBA7 UBASH3A UBE2L6 UCP2 UNC13D UPP1 VAV1 VCAM1 VDR VENTX VNN1 VNN2 VOPP1 VPREB3 VSIG1 VSIG4 WAS WDFY4 WIPF1 XAF1 XCL1 XCL2 XCR1 YWHAH ZAP70 ZBED2 ZBP1 ZBTB32 ZC3H12D ZCCHC18 ZMYND15 ZNF683 ZNF831

Column: aging-16-205727-s007.xlsx-Supplementary_Table_6-Supplementary_Table_6_Red_module_genes_of_WGCNA_in_GSE70768
Genes (397): ABI3 ACAP1 ADA ADAM8 ADAP2 ADGRE2 AGA AIF1 AIM2 AKNA ALOX5AP AOAH APBA3 APBB1IP APOBEC3D APOBEC3F APOBEC3G APOC1 APOE APOL3 AQP2 ARHGAP15 ARHGAP30 ARHGAP4 ARHGAP9 ARHGDIB ARHGEF35 ARPC1B BATF BCL11B BLK BTK BTN3A2 BTN3A3 C1QA C1QB C1QC C1RL C1orf162 C1orf21 C3AR1 CARD11 CARD9 CASP4 CCDC32 CCL18 CCL19 CCL21 CCL22 CCL23 CCL5 CCR1 CCR6 CCR7 CD14 CD163 CD19 CD1D CD2 CD209 CD247 CD27 CD300A CD33 CD37 CD3D CD3E CD3G CD4 CD40 CD48 CD5 CD52 CD53 CD6 CD68 CD7 CD74 CD79A CD79B CD96 CDH3 CFB CHIT1 CHST15 CLEC12A CMTM7 COL22A1 COQ7 CORO1A CPVL CRIP1 CSF1R CST4 CST7 CTLA4 CTSA CTSS CTSZ CXCL10 CXCL13 CXCL16 CXCL9 CXCR3 CXCR6 CYBA CYBB CYTH4 CYTIP DAB2 DENND2D DNASE1L3 DOCK10 DOCK2 DPEP2 DRAM1 DUSP23 EBI3 ELF4 EMILIN2 EOMES EPSTI1 ETS1 ETV4 EVI2B F13A1 FAM3D FCER1A FCER1G FCGR2A FCGR2B FCMR FCN1 FCRLA FDCSP FERMT3 FGD2 FGD3 FGL2 FGR FKBP5 FLI1 FLT3LG FLVCR2 FOLR2 FPR3 FSCN1 FXYD5 FYB1 FYN GAPT GBP1 GBP4 GBP5 GDPGP1 GIMAP1 GIMAP4 GIMAP7 GIMAP8 GMFG GMIP GOLGA8S GPNMB GPSM3 GSDMD GZMA GZMB GZMH GZMK HAMP HAPLN3 HAVCR2 HCK HCLS1 HCST HFE HGD HLA-A HLA-B HLA-DMA HLA-DOA HLA-DOB HLA-DPA1 HLA-DPB1 HLA-DQA1 HLA-DQA2 HLA-DQB1 HLA-DQB2 HLA-DRA HLA-DRB3 HLA-DRB4 HLA-E HLA-F HLA-G IDO1 IER3 IFI16 IFI30 IFITM2 IFT70A IGFLR1 IGSF6 IKBKG IKZF1 IL10RA IL27RA IL2RB IL32 IL7R INPP5D IRAG2 IRAK2 IRF8 ISG20 ITGAL ITGB2 ITGB7 ITK JAML JCHAIN KLRB1 KLRG1 KRT19 LAPTM5 LASP1 LAT LAX1 LCN2 LEF1 LEFTY2 LGALS2 LGALS9 LIFR LILRB3 LPAR5 LPXN LST1 LTA LTB LTF LY86 LY96 LYL1 MAFB MAP4K1 MCM5 MCUB MFNG MICB MLKL MMP7 MMP9 MMRN1 MRPS15 MS4A6A MSC MVP MYH9 MYO1G MZB1 NAPSA NCCRP1 NCF1 NCKAP1L NEURL3 NFKBIE NKG7 NNMT NPC2 NPL NRROS P2RY13 P2RY8 PAPSS2 PARVG PCED1B PECAM1 PIGR PIK3CD PIM2 PLAAT4 PLAC8 PLAU PLCB2 PLCG2 PLEK POP5 POU2AF1 PPP1R16B PPP1R18 PRDM1 PRF1 PSMB10 PSMB8 PSMB9 PSTPIP1 PTPN7 PTPRCAP PVRIG PYCARD PYHIN1 RAC2 RARA RASAL3 RASGRP3 RENBP RGS18 RGS19 RHBDF2 RHOG RIPOR2 RNASE6 S100A3 SAMD9L SAMSN1 SASH3 SELL SEMA4D SERPINB1 SH2B3 SH2D1A SH3BGRL3 SH3BP1 SH3GL2 SIGLEC10 SIGLEC14 SIRPA SKAP1 SLA SLAMF8 SLC15A3 SLC16A3 SLC26A4 SLC2A6 SLC7A7 SLCO2B1 SPI1 SPOCK2 STAMBPL1 STAP1 STAT4 STING1 STK10 STX11 SYK TAGLN2 TAP1 TAP2 TAPBP TAPBPL TBC1D10C TBC1D2 TGFBI TLR7 TM4SF19 TMEM121B TMEM131L TMEM176A TMEM176B TMEM71 TMIGD3 TMSB4X TNC TNFAIP3 TNFRSF13B TNFRSF17 TNFRSF1B TNFSF13B TNFSF14 TPM3 TPP1 TRABD2A TRAF3IP3 TRIM22 TRIM47 TRPV2 TSPAN32 TUBA3C TUBA3D TUBA3E TUBGCP5 TYMP TYROBP UBASH3B UBD UCP2 VAV1 VCAM1 VEGFC VNN2 VPREB3 VSIG4 WARS1 WAS WIPF1 ZBP1 ZNF683

Column: aging-16-205727-s009.xlsx-Supplementary_Table_8-Supplementary_Table_8_The_result_of_univariate_Cox_regression_analysis
Genes (171): ADAM12 ADAMTS12 ADAMTS14 ADAMTS2 AIF1 AKR1C1 APBB1IP APOE ARHGAP30 ARL11 ASPN BHLHE22 BIN2 C11orf21 C1QA C1QB C1QC C3AR1 C5orf46 CARD11 CCL17 CCL24 CD14 CD209 CD300A CD300C CD33 CD37 CD72 CD80 CD86 CHI3L2 CHST13 CIITA CLEC7A CNTN5 COL11A1 COL1A1 COL8A1 COMP CSF2RA CSF3R CTHRC1 CXCR5 CYTH4 DOK2 DPEP2 DPEP3 FAP FCER1G FCGR1A FCGR2A FCHO1 FERMT3 FEV FGD2 FOLR2 FPR3 FUT7 GAB3 GPR132 GPR65 GRAP GZMM HAPLN3 HAVCR2 HCK HCLS1 HK3 HLA-DQA1 HLA-DQB2 HORMAD1 HTR1F HTR2A HTR2B HTRA4 IGSF6 IL10RA IL12RB1 IL21R IL2RA IL4I1 IL9R INHBA IRF8 ISM1 ITGA11 ITGAD ITGAX ITGB2 ITGBL1 KIF21B KISS1R KRT75 LAIR1 LAPTM5 LCN2 LGALS9 LILRA2 LILRA4 LILRB4 LILRB5 LPAR5 LRRC15 LRRC25 LRRC4C LST1 LTA LY86 MAP4K1 MGAT3 MS4A6A MS4A7 MSC MSR1 MYO1F NCF4 NOX4 NPL NPY OASL OLFM4 OLFML2B OLR1 OSCAR OSM P2RY6 PARP15 PARVG PAX1 PIK3R5 PLA2G4D PLCB2 PLD4 POSTN PTGIR RAB33A RASAL3 RNASE2 SAMD3 SAMSN1 SCARA5 SDS SELPLG SIGLEC10 SIGLEC7 SIGLEC8 SIRPB1 SLC17A9 SLC6A20 SLCO2B1 SPI1 SPOCD1 SUCNR1 SYT4 TBC1D10C TBX21 TFEC THBS2 TMC8 TMEM150B TNFRSF4 TNFRSF8 TRAF3IP3 TREM2 TREML1 TYMP UGT2B15 VCAN WAS ZAP70
